Paper: PMC6324582
Source: Rummagene, which extracts columns of genes from supplementary tables. Genes are given as human symbols even where the study used another organism, and not in the table's order.

Column: v1.xml-Table_1-SCID_Gene_number_of_cases
Genes (7): ADA, BCL11B, IL2RG, IL7R, JAK3, RAG1, RAG2
